Source: Rummagene, which extracts columns of genes from supplementary tables. Genes are given as human symbols even where the study used another organism, and not in the table's order.

Genes (1130): A2M, ABHD17A, ACAT1, ACKR3, ACTA2, ACTB, ACTG1, ACTN1, ACTN4, ACTR10, ACTR1A, ACVR1, ADAM10, ADAM17, ADGRF1, ADIRF, ADM, ADNP, ADRB2, ADSS2, AGR2, AGRN, AK6, AKAP12, AKR1B1, AKR1C2, ALDOC, ANAPC11, ANGPT2, ANGPTL4, ANKRD37, ANTXR1, ANXA2, ANXA5, ANXA6, AOPEP, AP2M1, AP2S1, APCDD1, APOBEC3C, APP, AQP3, AREG, ARF1, ARF4, ARF6, ARFRP1, ARHGAP18, ARHGAP29, ARHGAP5, ARHGDIA, ARHGDIB, ARID5A, ARID5B, ARL14, ARL3, ARL5B, ARL6IP6, ARPC1A, ARPC1B, ARRDC2, ARRDC3, ATF3, ATP1A1, ATP5F1C, ATP5MC1, ATP5ME, ATP5MJ, ATP6V0E1, ATP6V0E2, ATP6V1E1, ATP6V1G1, ATRAID, AVPI1, AXL, B2M, B3GAT3, B4GALT1, BABAM1, BAG3, BAMBI, BAX, BCAP31, BCAR1, BCAS1, BCAT2, BCKDK, BCL2L1, BCL7C, BDH2, BEX3, BEX4, BHLHE40, BIRC3, BLVRA, BORCS7, BRI3, BRK1, BST2, BTBD16, BTF3L4, C11orf58, C11orf96, C12orf75, C19orf33, C1R, C1S, C1orf122, C1orf56, C2, CALCOCO2, CALD1, CALM1, CALM2, CALM3, CALU, CAMK1, CAMK2N1, CAP1, CAPNS2, CAPS, CAPZA1, CAPZB, CAST, CAV1, CAV2, CAVIN1, CAVIN2, CAVIN3, CBX6, CCDC102B, CCDC107, CCDC80, CCDC85B, CCL2, CCL3, CCN1, CCN2, CCND1, CCPG1, CCT2, CCT3, CD151, CD2AP, CD2BP2, CD320, CD55, CD59, CD63, CD74, CD82, CD9, CD99, CDC42, CDC42EP1, CDC42EP4, CDC42SE1, CDH1, CDK4, CDKN1A, CDKN2A, CEBPB, CEBPD, CETN3, CFL1, CFL2, CHCHD10, CHCHD2, CHCHD3, CHMP1B, CHMP2A, CIAO2A, CIAO2B, CISD1, CITED4, CKAP4, CKB, CLDN4, CLDN7, CLEC11A, CLEC2B, CLIC1, CLIC4, CLMB, CLNS1A, CLTB, CLU, CMSS1, CMTM3, CNBP, CNIH4, CNN2, CNN3, CNP, COA5, COL18A1, COL1A1, COL5A2, COL6A1, COL6A3, COPE, COPS6, COPS8, COTL1, COX20, COX6B1, COX7B, COX7C, COXFA4L3, CPE, CPQ, CRACR2B, CREB3L2, CREG1, CRIP2, CRIPT, CRISPLD2, CRTAP, CRTC3, CRYAB, CSRP1, CSRP2, CST3, CSTA, CTHRC1, CTNNB1, CTNND1, CTSA, CTSB, CTSE, CTSK, CTSZ, CUTA, CXADR, CXCL1, CXCL14, CXCL17, CXCL8, CYB5R3, CYCS, CYGB, DAAM1, DAD1, DARS1, DBNL, DCTN3, DDAH2, DDIT4, DDR2, DDT, DDX17, DDX18, DENND2B, DEPP1, DGCR6L, DHRS2, DHRS3, DMKN, DNAJA1, DNAJB1, DNAJB4, DNAJC15, DNAJC3, DNASE2, DNPEP, DNTTIP1, DPYSL2, DSG2, DSP, DSTN, DTX3, DTYMK, DUSP1, DUSP14, DYNC1I2, DYNLRB1, DYNLT1, ECM1, EDN1, EEF1B2, EFEMP2, EGFL6, EGLN2, EHD2, EHF, EID1, EIF1, EIF1AX, EIF2AK1, EIF2S3, EIF3E, EIF3G, EIF3L, EIF4B, EIF4E, EIF4E2, EIF5, EIF5A, EIF5B, ELF1, ELF3, ELP5, EMC7, EMILIN1, EMP1, EMP3, ENAH, ENG, ENTPD1, ENY2, EPAS1, EPB41L2, EPS8, EPSTI1, ERAP2, ERO1A, ERP44, ERV3-1, ETS1, EVA1B, F11R, F2R, F3, FAABTP, FABP4, FADS1, FAM32A, FAM3B, FAM3C, FAM50A, FASTK, FBLIM1, FBLN1, FBP1, FBXW5, FCGRT, FERMT2, FEZ1, FGFR1, FGFR3, FHL2, FILIP1L, FLNA, FN1, FNBP1, FNBP1L, FNDC3A, FOXA1, FSCN1, FSTL1, FTH1, FTL, FUCA2, FUNDC2, FXYD5, FYTTD1, G0S2, GABARAPL2, GADD45B, GALNS, GALNT3, GAPDH, GAS6, GATA3, GCLC, GCLM, GDI2, GET3, GINM1, GJA1, GLIPR1, GLRX, GLTP, GLUD1, GMNN, GNAI2, GNAS, GNB5, GNL3, GPAA1, GPKOW, GPN1, GPR15LG, GPRC5A, GPSM3, GPX1, GPX2, GPX3, GPX4, GPX8, GRHPR, GRINA, GRN, GSN, GSPT1, GSTK1, GSTM3, GSTP1, GTF2A2, GTF3A, GTF3C6, GUK1, GYPC, H1-0, H1-2, H2AZ2, H3-3B, H4C3, HCFC1R1, HDAC7, HEBP2, HELZ2, HES1, HEXA, HEXB, HGSNAT, HIGD1A, HLA-A, HLA-B, HLA-C, HLA-DPA1, HLA-DRA, HLA-DRB5, HLA-E, HLA-F, HMGB3, HMGCS1, HMGN1, HMGN2, HMGN3, HMOX1, HNMT, HNRNPA1, HNRNPDL, HNRNPH1, HOMER3, HOPX, HPGD, HSD17B10, HSD17B11, HSD17B2, HSP90AA1, HSP90AB1, HSP90B1, HSPA1A, HSPA1B, HSPA2, HSPA5, HSPA8, HSPB1, HTRA1, HYAL2, ID3, IDH1, IDH2, IER2, IER3, IFI16, IFI27, IFI27L2, IFI35, IFI44, IFI6, IFIT3, IFITM1, IFITM2, IFITM3, IFT20, IFT25, IFT43, IGFBP2, IGFBP3, IGFBP4, IGFBP6, IGFBP7, IKBIP, IL1RN, IL32, IL6ST, ILK, IMMP1L, IMPA2, IMPDH2, INPP1, INSIG1, IRF1, IRF2BPL, ISCU, ISG15, ISG20, ITGA1, ITGA6, ITGB1, ITGB3BP, JAG1, JUN, JUNB, KANK2, KDELR1, KDELR2, KIAA0040, KIF5B, KLF2, KLF5, KLF9, KLHDC8B, KRT13, KRT16, KRT17, KRT19, KRT8, KRTCAP2, KTN1, KXD1, KYNU, LAD1, LAMA4, LAMC1, LAMP1, LAMTOR5, LAPTM4A, LBH, LCN2, LDAF1, LDHA, LDHB, LEPROT, LGALS1, LGALS3, LGALS9, LIMA1, LIMD2, LIMS1, LIPH, LITAF, LIX1L, LMCD1, LMO7, LPP, LRATD1, LRP10, LSM1, LTA4H, LTBP1, LTBP4, LTO1, LURAP1L, LY6D, LY96, LYPD3, LYPD6B, LYPLA1, MACF1, MAF1, MAGED2, MAGEH1, MAL2, MALSU1, MANBAL, MAOA, MAP1B, MAP1LC3A, MAP1LC3B, MAP2K3, MAP3K7CL, MAP7D1, MAPK13, MARCKS, MARCKSL1, MAST4, MBD1, MCRIP1, MCRIP2, MDM2, MEAF6, MECOM, MEF2C, MEST, METTL23, METTL9, MFGE8, MGLL, MGMT, MGP, MGST1, MGST2, MGST3, MIDN, MIF, MMP14, MMP2, MMP7, MOCS1, MORN2, MPZL2, MRPL16, MRPL17, MRPL21, MRPL43, MRPL47, MRPS16, MRPS21, MRPS7, MSN, MSRB2, MSRB3, MT-ATP6, MT-CO1, MT-CO2, MT-CYB, MT-ND2, MT-ND3, MT-ND4, MT-ND4L, MT-ND5, MT-ND6, MT1E, MT1X, MT2A, MTCH1, MTDH, MUC1, MVP, MX1, MXD1, MYADM, MYCL, MYDGF, MYH11, MYH9, MYL12A, MYL6, MYL9, MYLK, MZT2B, N4BP2L2, NACA, NBEAL1, NBL1, NCOR1, NDFIP2, NDRG1, NDUFA1, NDUFA7, NDUFB1, NDUFB9, NDUFC2, NDUFS6, NECTIN2, NECTIN4, NELFE, NEXN, NFATC3, NFIC, NFKBIA, NFKBIZ, NHERF1, NHERF2, NHP2, NIPA2, NNMT, NOC2L, NOTCH3, NPC2, NPDC1, NPTN, NQO1, NR2F2, NREP, NRP2, NSUN6, NUCB1, NUCB2, NUCLEOLIN, NUDT5, NUPR1, NUTF2, OAT, OAZ2, OCEL1, ODC1, ORAI2, OVOL1, P3H4, P4HA2, PA2G4, PABPC1, PADI3, PAFAH1B3, PAG1, PALLD, PAM, PAPSS1, PARVA, PBX1, PCOLCE, PDCD4, PDCD6, PDCL, PDHB, PDIA6, PDLIM1, PDLIM2, PDLIM4, PDLIM7, PDPN, PDZK1IP1, PEA15, PEAK1, PEDS1, PELO, PEPD, PERP, PFN1, PGD, PGF, PHACTR2, PHLDA1, PHLDA2, PHPT1, PIGF, PIGT, PKIG, PLAAT3, PLAAT4, PLAC9, PLAT, PLAU, PLCG2, PLD3, PLOD1, PLPP3, PLPP5, PLTP, PMEPA1, PMP22, PNMA1, PNN, PNRC1, POLD2, POLDIP2, POLR2J3, PPA1, PPARG, PPIA, PPIB, PPIC, PPP1CB, PPP1R14A, PPP1R15A, PPP1R18, PPP2CA, PPP2CB, PPP3CA, PPT1, PRAF2, PRDM1, PRDX4, PRP4K, PRSS23, PSAP, PSMA1, PSMB3, PSMB9, PSMC1, PSMD1, PSMD7, PSMD8, PTGS2, PTK2, PTK7, PTMS, PTP4A3, PTPA, PTPRF, PTPRS, PTS, PTTG1IP, PYCARD, QDPR, QPCT, QPRT, R3HCC1, RAB10, RAB13, RAB21, RAB23, RAB25, RAB31, RAB32, RAB34, RAB38, RAB40B, RAB5C, RAB7A, RABAC1, RAC1, RACK1, RAD23A, RALA, RALB, RALBP1, RAMP1, RAP2B, RARRES2, RASA4, RASD1, RBBP4, RBCK1, RBIS, RBP1, RBPMS, RCAN1, RCN1, RDH11, REL, RELB, RERG, REXO2, RFTN1, RGCC, RGS16, RGS2, RGS5, RHBDD2, RHOA, RHOC, RIC8A, RILPL2, RIN2, RNASEH2C, RNASET2, RNF128, RNF39, ROMO1, RPL10A, RPL11, RPL12, RPL13, RPL13A, RPL17, RPL18, RPL18A, RPL21, RPL22, RPL24, RPL26, RPL27A, RPL3, RPL30, RPL31, RPL32, RPL34, RPL35, RPL35A, RPL36, RPL36A, RPL37, RPL37A, RPL38, RPL39, RPL4, RPL41, RPL5, RPL6, RPL7, RPL7A, RPS10, RPS12, RPS14, RPS15, RPS15A, RPS17, RPS18, RPS19, RPS2, RPS21, RPS24, RPS27, RPS27A, RPS27L, RPS28, RPS29, RPS3, RPS3A, RPS4X, RPS5, RPS6, RPS8, RPSA, RRAGA, RRAS, RSL24D1, RSRC1, RTN4, S100A10, S100A13, S100A14, S100A2, S100A9, S100P, SAE1, SAMD4B, SAP18, SAT1, SBDS, SCAF11, SCAND1, SCCPDH, SDC1, SDC2, SDC4, SDF2, SEC61B, SELENOH, SELENOM, SELENOP, SERBP1, SERINC2, SERPINB5, SERPINB6, SERPINE1, SERPINF1, SERPING1, SERPINH1, SERTAD1, SET, SF3B2, SF3B5, SFN, SFT2D1, SFXN3, SGK1, SH3BGRL, SH3YL1, SHFL, SINHCAF, SLC14A1, SLC16A3, SLC20A1, SLC2A1, SLC35B1, SLC35B2, SLC38A1, SLC39A1, SLC39A13, SLC44A1, SLC44A2, SLC44A3, SLC66A2, SLC66A3, SLPI, SMAGP, SMARCD3, SMIM10, SMIM22, SMIM3, SMTN, SNCG, SNF8, SNRNP70, SNX31, SOCS3, SOD2, SOD3, SON, SORBS3, SORL1, SOWAHC, SP100, SPINK1, SPINT1, SPINT2, SPOCD1, SPON2, SPRY1, SPRYD7, SPSB3, SPTBN1, SPTSSB, SREK1IP1, SRGN, SRI, SRP14, SRP19, SRP72, SRRM1, SRSF6, SS18L2, ST13, ST3GAL5, STARD3, STAT3, STMN1, STOM, STXBP2, SVBP, SVIL, SYNPO2, SYPL1, SYT8, SYTL1, TACSTD2, TAGLN, TBL1XR1, TCEA1, TCF4, TCIM, TFPI, TFPT, TGFB1I1, TGFBI, TGFBR2, TGM2, THBS1, THEM6, THOC2, TIMM13, TIMP1, TIMP2, TIMP3, TIPARP, TLN1, TM4SF1, TMA16, TMA7, TMBIM6, TMCO1, TMED9, TMEM123, TMEM134, TMEM14C, TMEM165, TMEM176A, TMEM176B, TMEM40, TMEM50B, TMEM9B, TMSB10, TMSB4X, TMT1A, TNFAIP3, TNFRSF12A, TNS1, TOR1AIP2, TP53I13, TPM1, TPM2, TPM4, TPP1, TPPP3, TPST1, TRA2A, TRIB1, TRIM22, TRIM29, TRIM31, TRIP6, TSC22D1, TSC22D3, TSPAN13, TSPAN3, TSPAN31, TSPAN4, TSPAN6, TSPAN8, TSPO, TSPYL1, TSTD1, TUBA1A, TUBA1B, TUBB6, TXN, TXNDC17, TYMP, UACA, UBB, UBE2E2, UBE2I, UBE2J1, UBE2V2, UFD1, UNC5B, UPF2, UPK1A, UPK1B, UPK2, UPK3A, UPK3B, UQCR10, UQCR11, UQCRC1, UQCRC2, UQCRH, UROS, VAMP2, VAMP5, VCL, VCP, VDAC2, VGLL4, VIM, VKORC1, VPS35, WASF2, WDR1, WDR72, WEE1, WFDC2, WIPI1, WTAP, XRRA1, YBEY, YEATS4, YPEL5, YWHAE, YWHAH, YWHAZ, ZBTB20, ZC3H12A, ZC3H15, ZEB1, ZFAND3, ZFHX3, ZFP36, ZNF22, ZNF428, ZNF503, ZNHIT1, ZYX
Column: 12935_2024_3465_MOESM5_ESM.xlsx-Sheet1-apCAF_genes

Genes (1999): ABCC3, ABCF1, ABHD11, ABHD12, ABI2, ABT1, ACADS, ACADVL, ACAP2, ACLY, ACOT13, ACOX1, ACSF2, ACSL3, ACSL5, ACSS1, ACTL6A, ACTR2, ACYP1, ADAM10, ADAM17, ADAR, ADD1, ADGRF1, ADIPOR1, ADIRF, ADISSP, ADM, ADPRS, ADSS2, AFG3L2, AGR2, AGRN, AGTRAP, AHCY, AHR, AIG1, AK2, AKAP9, AKR1A1, AKR1B1, AKR1B10, AKR1C1, AKR1C2, AKR1C3, AKR7A2, ALDH1L1, ALDOA, ALG3, ALG5, ALG6, ALG8, ALKBH7, ALOX5, ALYREF, AMD1, AMFR, ANAPC16, ANAPC5, ANGPTL4, ANKRD10, ANKRD13D, ANKRD37, ANKRD65, ANKS1A, ANKS3, ANO10, ANP32B, ANXA1, ANXA11, ANXA2, ANXA7, AP1B1, AP1S1, AP2B1, AP2S1, AP3D1, APMAP, APOC1, APOL1, APOL2, APOL4, APOL6, APP, APPBP2, APRT, AQP3, AREG, ARF1, ARF3, ARF6, ARFGEF1, ARG2, ARGLU1, ARHGAP45, ARHGEF10L, ARID2, ARIH1, ARL14, ARL14EP, ARL16, ARL2, ARL4A, ARL4D, ARL5B, ARL6IP1, ARL6IP5, ARL6IP6, ARLN, ARMCX3, ARPC1B, ARPC2, ARPC3, ARPC5L, ASCC2, ASPSCR1, ATAD3A, ATF3, ATF6B, ATF7IP2, ATOX1, ATP1A1, ATP1B1, ATP1B3, ATP2C1, ATP5F1A, ATP5F1B, ATP5F1D, ATP5MC1, ATP5MC2, ATP5MC3, ATP5ME, ATP5MF, ATP5PB, ATP5PD, ATP5PF, ATP6V0B, ATP6V0D1, ATP6V1D, ATP6V1G1, ATRX, AUP1, AURKAIP1, AVPI1, B2M, B4GALT1, BAD, BAG1, BAG3, BAG6, BAIAP2, BAMBI, BANF1, BASP1, BAX, BAZ1B, BCAM, BCAP31, BCAS1, BCAS2, BCL10, BEX3, BEX4, BHLHE40, BID, BIRC2, BIRC5, BKGD, BLOC1S2, BLVRB, BMP2, BNIP3, BNIP3L, BOLA1, BOLA3, BPGM, BPTF, BRAF, BRD2, BRD3, BRD7, BRD8, BRD9, BRI3, BRIX1, BRMS1, BRWD1, BSDC1, BSG, BST1, BST2, BTBD16, BTF3, BTF3L4, BTG1, BTG2, BTG3, BTN3A2, BYSL, C19orf25, C19orf33, C19orf53, C1D, C1orf122, C1orf35, C1orf56, C22orf39, C2CD2, C5orf15, C5orf24, C9orf78, CA12, CALCOCO1, CALM1, CAMK2N1, CAMTA1, CAND1, CANX, CAPG, CAPN1, CAPNS2, CAPRIN1, CAPS, CAPZA1, CAPZB, CARHSP1, CASP4, CASP8, CAST, CBX1, CBX3, CBX5, CBY1, CC2D1A, CCDC117, CCDC12, CCDC124, CCDC127, CCDC137, CCDC14, CCDC167, CCDC174, CCDC34, CCDC47, CCDC66, CCDC85B, CCND1, CCND3, CCNL1, CCNL2, CCNT1, CCS, CCT3, CCT4, CCT5, CCT7, CCT8, CD151, CD24, CD2AP, CD44, CD47, CD55, CD59, CD63, CD68, CD74, CD82, CD9, CDC26, CDC37, CDC42, CDC42EP4, CDC42EP5, CDC42SE1, CDC50A, CDC5L, CDCA7, CDIPT, CDK11A, CDK11B, CDK5RAP3, CDKN1A, CDKN2A, CEBPB, CEBPD, CEBPZOS, CELF1, CEMIP2, CEP57, CEP70, CEP89, CERS6, CETN2, CFD, CFL1, CHCHD10, CHCHD2, CHCHD4, CHD6, CHD7, CHMP2A, CHMP2B, CHMP4B, CHORDC1, CHP1, CHPT1, CIRBP, CISD3, CITED2, CITED4, CKB, CKS1B, CLDN1, CLDN23, CLDN3, CLDN4, CLDN7, CLDND1, CLEC2B, CLINT1, CLMB, CLN3, CLPP, CLPTM1L, CLTB, CLTC, CLU, CMC1, CMPK1, CMSS1, CMTM3, CMTM6, CMTM7, CNDP2, CNPY2, CNPY3, COA3, COA4, COA6, COMMD6, COPS9, COPZ1, COQ4, COQ9, CORO1B, COTL1, COX14, COX17, COX20, COX4I1, COX5B, COX6A1, COX6B1, COX6C, COX7A2L, COX7B, COX7C, COX8A, COXFA4, CPNE3, CRABP2, CRACR2B, CRB3, CREBZF, CRELD1, CRIM1, CRIP2, CS, CSAD, CSDE1, CSKMT, CSNK2B, CSRNP1, CST3, CSTA, CSTB, CSTF3, CTBP1, CTNNB1, CTSB, CTSE, CTSH, CTSL, CTSS, CTSZ, CTTN, CUTA, CXADR, CXCL17, CXCL8, CYB5A, CYB5R1, CYBA, CYBC1, CYC1, CYP3A5, CYP4B1, CYSTM1, CYTH2, DAB2, DAP, DAZAP1, DAZAP2, DCAF7, DCTN2, DCTPP1, DCUN1D4, DDA1, DDAH1, DDAH2, DDB1, DDI2, DDIT3, DDIT4, DDOST, DDR1, DDT, DDX17, DDX18, DDX23, DDX24, DDX27, DDX42, DDX46, DEFB1, DEK, DENR, DFFA, DGUOK, DHPS, DHRS11, DHRS13, DHRS2, DHRS7, DHX15, DHX36, DHX40, DKC1, DLG1, DMKN, DNAJA1, DNAJA2, DNAJA3, DNAJA4, DNAJB1, DNAJB6, DNAJC10, DNAJC11, DNAJC15, DNAJC16, DNAJC19, DNAJC21, DNAJC3, DNASE2, DNMT1, DNPH1, DPM2, DPM3, DPP3, DRAP1, DSG2, DSP, DTNBP1, DUS1L, DUSP1, DUSP2, DUSP4, DUSP5, DUSP6, DYNC1I2, DYNC2I1, DYNC2I2, DYNLL1, DYNLL2, DYNLRB1, DYNLT1, DYRK2, EBAG9, EBNA1BP2, EBP, EBPL, ECHDC2, ECHS1, ECI1, ECSIT, EDF1, EEF1A1, EEF1B2, EEF1D, EFNA1, EFNB1, EFTUD2, EGLN3, EGR1, EHF, EHMT2, EID1, EIF1, EIF1AX, EIF2A, EIF2AK2, EIF2B5, EIF2S2, EIF3B, EIF3D, EIF3E, EIF3F, EIF3H, EIF3I, EIF3J, EIF3K, EIF4A1, EIF4A3, EIF4EBP1, EIF4G1, EIF4G2, EIF5, EIF5A, EIF5B, EIF6, ELAVL1, ELF3, ELMOD3, ELOA, ELOVL1, ELP5, EMC4, EMP1, ENDOV, ENO1, ENOSF1, EPB41, EPCAM, EPHA2, EPHB6, EPHX1, EPM2AIP1, EPN2, ERBB2, ERBB3, ERI3, ERICH1, ERRFI1, ERV3-1, ESF1, ESRP1, ETFA, ETFB, ETHE1, ETS2, EVPL, EXOC7, EXOSC5, EZR, FAABTP, FAAP20, FABP4, FABP5, FABP6, FAM114A1, FAM120A, FAM162A, FAM174B, FAM174C, FAM177A1, FAM221A, FAM234A, FAM3B, FAM3C, FAM50A, FAM89B, FANCL, FARP1, FASN, FASTKD4, FAU, FBLIM1, FBLN1, FBP1, FBXO21, FBXO4, FBXO6, FBXW5, FCHO1, FDX1, FDXR, FGFR2, FGFR3, FHL2, FKBP11, FKBP1A, FKBP4, FLAD1, FNBP1L, FNBP4, FOS, FOSB, FOSL1, FRMD4A, FSAF1, FSCN1, FSTL1, FTH1, FTL, FUS, FXYD3, FXYD5, G3BP1, GAA, GABARAPL1, GABARAPL2, GADD45A, GADD45B, GADD45GIP1, GALNT1, GALNT3, GANAB, GAPDH, GART, GATA2, GATM, GBP1, GBP4, GCA, GCAT, GCC2, GCHFR, GCLC, GCLM, GDAP2, GDF15, GEMIN6, GET1, GFPT1, GFUS, GGCT, GGH, GLO1, GLOD4, GLRX, GLRX3, GLUL, GMFG, GNAI3, GNAQ, GNB1, GOLGA2, GOLGB1, GOLPH3, GOLT1B, GOT2, GPANK1, GPATCH8, GPD2, GPNMB, GPR15LG, GPRC5A, GPS1, GPX1, GPX2, GRB7, GRHL3, GRPEL1, GSDMD, GSPT1, GSTM3, GSTO1, GSTO2, GSTP1, GTF2A2, GTF2F1, GTF2I, GTF3A, GTF3C5, GTF3C6, GTPBP3, GUK1, GXYLT1, H1-0, H1-10, H1-2, H2AC6, H2AJ, H2BC5, H3-3A, H3-3B, HADHA, HADHB, HBEGF, HDAC2, HDGF, HDHD3, HDIP1, HEBP2, HELZ, HERPUD1, HES1, HES4, HEXIM1, HGS, HIF1A, HIGD1A, HINT1, HINT2, HLA-A, HLA-B, HLA-C, HLA-DMA, HLA-DQB1, HLA-DRA, HLA-DRB1, HLA-DRB5, HLA-F, HLTF, HM13, HMG20B, HMGA1, HMGB2, HMGB3, HMGCL, HMGCS1, HMGN1, HMGN3, HMGXB4, HMOX2, HNMT, HNRNPA2B1, HNRNPA3, HNRNPAB, HNRNPC, HNRNPD, HNRNPH1, HNRNPK, HNRNPM, HNRNPR, HNRNPU, HOOK2, HOPX, HOXA9, HOXB2, HP1BP3, HPS4, HS3ST1, HSBP1, HSD17B11, HSD17B2, HSDL2, HSP90AA1, HSP90AB1, HSPA1A, HSPA1B, HSPA5, HSPA8, HSPA9, HSPB1, HSPD1, HSPE1, HSPH1, HUWE1, ICMT, ID1, ID2, ID3, IDH1, IDH2, IDH3B, IDI1, IER2, IER3, IER5, IER5L, IFI27, IFI27L2, IFI44, IFI44L, IFI6, IFNGR2, IFRD1, IFT27, IGFBP2, IGFBP4, IGFBP5, IGFBP7, IK, IKZF2, ILF3, IMMP1L, IMP4, IMPDH2, ING4, INO80C, INPP4A, INSIG1, INTS11, INTS6, IRF1, IRF2BPL, IRF6, ISCA1, ISCU, ISG15, ITGA3, ITGB3BP, ITGB6, ITM2B, ITPA, JAGN1, JOSD2, JPT1, JUN, JUNB, JUND, JUP, KANK1, KAT2A, KCNJ15, KDELR1, KDM6B, KHDC4, KIAA1143, KIF21A, KIF5B, KIF5C, KIF9, KIZ, KLF10, KLF3, KLF4, KLF5, KLF6, KLHDC2, KLHL24, KNOP1, KPNA4, KPNB1, KRAS, KRCC1, KRT10, KRT13, KRT16, KRT17, KRT18, KRT5, KRT7, KRT8, KRT80, KRTCAP2, KSR2, KTN1, KYNU, LAD1, LAMB3, LAMP1, LAMTOR1, LAMTOR2, LAMTOR4, LAMTOR5, LAPTM4A, LARP4, LASP1, LCN2, LCOR, LDHA, LDHB, LDLR, LEAP2, LETMD1, LGALS1, LGALS3, LGALS3BP, LGALS9, LGMN, LIMD2, LIPH, LITAF, LLGL2, LLPH, LMAN1, LMAN2, LMNA, LMNB1, LMO4, LPP, LRATD1, LRATD2, LRP10, LRPAP1, LRPPRC, LRRC47, LRRC58, LRRFIP1, LSM1, LSM2, LSM4, LSM5, LSM7, LSM8, LTBP3, LTBR, LUC7L, LUC7L3, LUZP1, LY6D, LY6E, LYPD6B, LYPLA1, LYPLA2, MACROH2A1, MAD2L2, MAFF, MAFK, MAGED1, MAGEF1, MAGOH, MALL, MAML2, MAN1A1, MAN1B1, MANF, MAOA, MAP1LC3A, MAP1LC3B, MAP2K3, MAP3K8, MAST4, MAT2A, MAT2B, MAZ, MBNL1, MBOAT7, MCCC2, MCL1, MCM3, MCM5, MCM7, MCRIP1, MCRIP2, MCUR1, MDH1, MDH2, MDK, MDM2, MDM4, MEAF6, MED10, MED13, MED19, MED4, MEMO1, MESD, METAP2, METTL26, MGAT1, MGAT4A, MGST1, MGST2, MGST3, MIB2, MICOS10, MICOS13, MIDN, MIER1, MIF, MIIP, MINDY2, MITD1, MKNK2, MMEL1, MMP28, MMP7, MOGS, MPC1, MPHOSPH10, MPHOSPH6, MPHOSPH8, MPLKIP, MPST, MPZL2, MRPL11, MRPL12, MRPL13, MRPL14, MRPL15, MRPL16, MRPL18, MRPL2, MRPL20, MRPL21, MRPL22, MRPL24, MRPL28, MRPL33, MRPL36, MRPL37, MRPL4, MRPL41, MRPL42, MRPL47, MRPL51, MRPL58, MRPS10, MRPS12, MRPS18B, MRPS18C, MRPS2, MRPS21, MRPS23, MRPS25, MRPS26, MRPS33, MRPS34, MRPS35, MRPS5, MRPS7, MRS2, MRTO4, MSI2, MSMO1, MT-ATP6, MT-CO2, MT-CO3, MT-ND1, MT-ND4L, MT-ND5, MT-ND6, MT1F, MT1X, MT2A, MTCH1, MTF2, MTHFD2, MTHFD2L, MTMR4, MTRFR, MTX1, MX1, MX2, MXD1, MYC, MYCBP, MYCL, MYDGF, MYG1, MYH9, MZT2A, MZT2B, N4BP2L2, NAA50, NAALADL2, NABP2, NACA, NADSYN1, NAMPT, NANS, NAP1L1, NAPA, NARF, NARS1, NASP, NAT9, NBDY, NBEAL1, NBL1, NBN, NCBP2AS2, NCKAP1, NCLN, NCOA7, NCOR1, NDRG1, NDUFA1, NDUFA11, NDUFA2, NDUFA3, NDUFA5, NDUFA6, NDUFA7, NDUFA8, NDUFAB1, NDUFAF2, NDUFAF8, NDUFB10, NDUFB11, NDUFB2, NDUFB4, NDUFB7, NDUFC2, NDUFS2, NDUFS3, NDUFS4, NDUFS5, NDUFS6, NDUFS8, NDUFV1, NDUFV3, NECAP2, NECTIN2, NECTIN4, NEDD9, NELFCD, NELFE, NFATC2IP, NFE2L2, NFIB, NFKBIA, NHLRC3, NHP2, NICOL1, NIPAL1, NIPSNAP1, NIPSNAP3A, NIT2, NKAP, NKTR, NMD3, NME1, NME3, NME4, NMRAL1, NMRK1, NMT1, NOC2L, NOL7, NONO, NOP16, NOP53, NOP56, NOTCH2, NPC2, NPEPPS, NPM3, NPRL3, NQO2, NR4A1, NR4A2, NRDC, NRIP1, NSD1, NSD2, NSG1, NSRP1, NSUN2, NT5C, NTMT1, NUBP2, NUCKS1, NUDC, NUDT14, NUDT16L1, NUDT2, NUDT21, NUDT22, NUDT3, NUDT4, NUDT8, NUFIP2, NUP37, NUP85, NUPR1, NUTF2, OARD1, OAZ1, ODC1, ODF2L, ORMDL1, ORMDL3, OS9, OSTC, OSTF1, OTUB1, OVOL1, OXLD1, OXR1, P4HB, PA2G4, PABPC1, PADI3, PAFAH1B3, PAK1, PAK2, PAPOLA, PARK7, PARP14, PARP9, PAWR, PAXX, PBX1, PCBP2, PCMTD1, PCNP, PCP4L1, PCYT2, PDAP1, PDCD10, PDCD5, PDCD6, PDHA1, PDIA4, PDLIM1, PDRG1, PDS5A, PDXDC1, PEBP1, PEF1, PERP, PES1, PET100, PFDN2, PFDN4, PFDN5, PFDN6, PFKL, PGAM1, PGD, PGLS, PGM2, PGRMC1, PHB1, PHB2, PHF14, PHF5A, PHF6, PHGDH, PHLDA1, PHLDA2, PHLDA3, PIERCE1, PIM1, PIM3, PIN1, PIN4, PINK1, PIR, PITHD1, PITPNB, PKM, PKN2, PLAAT4, PLAU, PLAUR, PLCB1, PLCD1, PLCG2, PLEC, PLEKHF1, PLEKHJ1, PLIN2, PLK3, PLLP, PLOD1, PLP2, PLPP1, PLPP2, PLS1, PLS3, PLSCR1, PMAIP1, PMM1, PMPCA, PNRC1, PODXL2, POGK, POGZ, POLD2, POLE3, POLE4, POLR1D, POLR1H, POLR2C, POLR2E, POLR2F, POLR2G, POLR2H, POLR2I, POLR2J3, POLR2L, POLR3K, POMP, PPA1, PPA2, PPAN, PPDPF, PPHLN1, PPIA, PPIB, PPIE, PPM1G, PPME1, PPP1CA, PPP1R15A, PPP1R15B, PPP3CA, PPP4C, PPP6C, PRDM2, PRDX4, PRDX5, PREPL, PRKACB, PRKAG1, PRKAR1A, PRKCA, PRKCSH, PRKCZ, PRKDC, PRP4K, PRPF19, PRPF40A, PRPS2, PRR13, PRRC1, PRRC2A, PRRC2B, PRRC2C, PRSS22, PRSS23, PRXL2A, PSAP, PSCA, PSENEN, PSMA2, PSMA3, PSMA7, PSMB1, PSMB2, PSMB3, PSMB4, PSMB7, PSMB8, PSMB9, PSMC3, PSMC5, PSMD11, PSMD2, PSMD3, PSME3IP1, PTAR1, PTBP1, PTBP3, PTEN, PTGES2, PTGES3, PTGR1, PTMA, PTP4A1, PTPN18, PTPRS, PTRH2, PTS, PUS7L, PUSL1, PXMP2, PYCR1, PYM1, PYURF, QPRT, QSOX1, QTRT1, R3HDM2, RAB11FIP1, RAB14, RAB1B, RAB21, RAB2A, RAB32, RAB34, RAB38, RAB3GAP1, RAB3IP, RAB6A, RABAC1, RABGAP1L, RAD23A, RAD23B, RAD9A, RAI14, RALBP1, RALGAPA2, RALY, RAN, RANBP1, RAP1A, RAP1GAP, RAP2B, RASEF, RBBP4, RBFOX2, RBM17, RBM3, RBM39, RBM42, RBM47, RBPMS, RCC2, RCN1, RDH11, RDX, RER1, RERE, REXO4, RFC1, RFNG, RHBDL2, RHEB, RHOA, RHOB, RHOBTB3, RHOC, RHOQ, RHOT2, RHOV, RICTOR, RIMOC1, RIN2, RIT1, RMI2, RNASET2, RNF126, RNF128, RNF139, RNF145, RNF181, RNF213, RNF39, RNMT, RNPS1, ROMO1, RP9, RPA2, RPA3, RPAP3, RPIA, RPL10A, RPL11, RPL12, RPL13, RPL13A, RPL17, RPL18, RPL21, RPL22, RPL23, RPL26, RPL27, RPL27A, RPL28, RPL3, RPL32, RPL34, RPL35, RPL35A, RPL36, RPL36A, RPL36AL, RPL37, RPL38, RPL39, RPL39L, RPL4, RPL41, RPL6, RPL7, RPL8, RPL9, RPLP0, RPLP1, RPLP2, RPN1, RPN2, RPP21, RPP38, RPS11, RPS12, RPS13, RPS15, RPS15A, RPS16, RPS18, RPS19, RPS19BP1, RPS20, RPS21, RPS24, RPS25, RPS26, RPS27L, RPS29, RPS3, RPS3A, RPS4Y1, RPS5, RPS6, RPS9, RRBP1, RRS1, RSBN1L, RSF1, RSRC1, RSRC2, RSRP1, RTF1, RTL8A, RTN3, RTRAF, RUSC1, RUVBL1, RWDD1, RXYLT1, S100A10, S100A13, S100A14, S100A16, S100A2, S100A4, S100A6, S100A9, S100P, SAP18, SAP30BP, SAR1A, SARAF, SAT1, SATB1, SBDS, SC5D, SCAF11, SCAMP1, SCAMP3, SCCPDH, SCD, SCML1, SCNN1B, SCNN1G, SCPEP1, SDC1, SDC4, SDCBP, SDCBP2, SDF4, SDHA, SDHAF1, SDHAF3, SDHB, SEC22B, SEC61A1, SEC61B, SEC61G, SEC62, SELENOH, SELENOK, SELENOP, SELENOS, SELENOW, SEMA5A, SERBP1, SERF2, SERINC2, SERPINB5, SERPINB6, SERTAD1, SERTAD3, SF3B1, SF3B2, SFN, SFPQ, SFT2D1, SFXN1, SGK1, SH3BGRL, SH3BGRL3, SH3GLB2, SH3YL1, SHMT2, SINHCAF, SIRT7, SKAP2, SKIL, SLC14A1, SLC16A3, SLC20A1, SLC25A1, SLC25A24, SLC25A3, SLC25A5, SLC26A2, SLC29A1, SLC2A1, SLC30A7, SLC35B2, SLC35E2B, SLC35E3, SLC38A1, SLC38A10, SLC38A2, SLC39A11, SLC39A7, SLC44A1, SLC44A3, SLC4A7, SLC71A2, SLC75A1, SLPI, SLTM, SMAD5, SMAGP, SMARCA4, SMARCB1, SMARCC1, SMARCC2, SMARCD1, SMARCE1, SMC1A, SMCO4, SMDT1, SMG1, SMIM19, SMIM26, SMIM5, SMS, SMYD3, SNAI2, SNRNP200, SNRNP25, SNRNP27, SNRNP40, SNRNP70, SNRPA, SNRPB, SNRPB2, SNRPC, SNRPD1, SNRPD3, SNRPE, SNRPF, SNRPG, SNRPN, SNX10, SNX3, SNX31, SNX4, SNX5, SOCS2, SOCS3, SOD1, SOD2, SON, SORL1, SOWAHC, SOX4, SP1, SPATS2L, SPCS2, SPIN1, SPINK1, SPINT1, SPINT2, SPOCD1, SPOPL, SPR, SPSB3, SPTSSA, SPTSSB, SQSTM1, SREK1, SREK1IP1, SRGAP2C, SRI, SRM, SRP9, SRPK1, SRRM1, SRRM2, SRSF1, SRSF10, SRSF11, SRSF2, SRSF4, SRSF5, SRSF6, SSB, SSR2, SSR4, SSRP1, STAG2, STAMBP, STAT1, STAT6, STAU1, STEAP1, STEAP2, STIM2, STIP1, STMN1, STMP1, STN1, STT3B, SUB1, SUCLG1, SUDS3, SUMO1, SUMO2, SUMO3, SUN2, SUPT4H1, SURF6, SVIP, SWI5, SYF2, SYNC, SYNGR2, SYPL1, SYTL1, TACSTD2, TAF11, TAF1D, TAF7, TAGLN2, TALDO1, TANC2, TAOK1, TAPBP, TARDBP, TATDN1, TAX1BP1, TAX1BP3, TBC1D1, TBCA, TBCD, TBL1XR1, TBX2, TBX3, TCEA1, TCEAL4, TCEAL9, TCERG1, TCIM, TCP1, TDP2, TENT5A, TESC, TGIF1, TGOLN2, THAP3, THEM6, THOC2, THOC7, THYN1, TIA1, TIAM1, TIMCC, TIMM10, TIMM13, TIMM17B, TIMM44, TIMP3, TIPARP, TJP2, TK1, TKFC, TKT, TLK2, TM2D1, TM4SF1, TM7SF3, TMA16, TMBIM1, TMBIM4, TMBIM6, TMCO1, TMED10, TMED2, TMED3, TMED9, TMEM106C, TMEM109, TMEM123, TMEM147, TMEM154, TMEM165, TMEM167A, TMEM167B, TMEM183A, TMEM205, TMEM208, TMEM219, TMEM222, TMEM223, TMEM256, TMEM258, TMEM259, TMEM267, TMEM38B, TMEM40, TMEM50A, TMEM59, TMEM64, TMEM69, TMEM9, TMEM97, TMEM9B, TMPO, TMPRSS2, TMPRSS4, TMSB10, TMSB4X, TMT1A, TMUB1, TMUB2, TMX2, TNFAIP3, TNFRSF12A, TNFSF10, TNNI2, TNRC6A, TOB1, TOB2, TOMM22, TOMM5, TOMM7, TOMM70, TOP1, TOP2B, TP53I13, TPM3, TPM4, TPR, TPT1, TRA2A, TRAF4, TRAK1, TRAM1, TRAP1, TRAPPC2L, TRAPPC3, TRAPPC6A, TRIB1, TRIM31, TRIM44, TRIM47, TRIM56, TRIP6, TRIR, TRPM4, TSC22D1, TSC22D2, TSC22D3, TSEN54, TSLIG1, TSLIG2, TSPAN1, TSPAN13, TSPAN31, TSPAN6, TSPAN8, TSPO, TSPYL1, TST, TTC14, TTC9C, TTF1, TUBA1B, TUBA1C, TUBA4A, TUBB, TUFM, TUG1, TUT4, TWSG1, TXN, TXN2, TXNDC12, TXNDC17, TXNIP, TXNL1, U2AF1, U2SURP, UBA52, UBAC1, UBALD2, UBB, UBC, UBE2B, UBE2C, UBE2D3, UBE2E1, UBE2E2, UBE2G2, UBE2J2, UBE2K, UBE2L6, UBE2W, UBL3, UBL5, UBXN4, UCHL3, UGP2, UHMK1, UNC93B1, UNG, UPF2, UPF3B, UPK1B, UPK3A, UPK3B, UPP1, UQCC3, UQCC6, UQCR10, UQCR11, UQCRB, UQCRFS1, UQCRH, UQCRQ, URI1, URM1, USP14, USP18, USP31, USP34, USP46, UXS1, VAMP3, VARS1, VASP, VAV3, VBP1, VDAC1, VDAC2, VEGFA, VGLL1, VMP1, VPS13A, VPS25, VPS35, VPS37B, VSIG2, VTI1B, WASF2, WDR1, WDR24, WDR3, WDR45B, WDR70, WDR72, WEE1, WRAP73, WSB1, WTAP, XAB2, XBP1, XPO1, XPOT, XPR1, YAF2, YAP1, YBX3, YDJC, YIF1A, YIPF3, YIPF4, YME1L1, YWHAE, YWHAH, YWHAQ, ZBED11, ZBTB10, ZBTB20, ZC3H12A, ZC3H15, ZC3H8, ZCCHC17, ZCRB1, ZDHHC12, ZDHHC24, ZFAND1, ZFAND2A, ZFAND6, ZFP14, ZFP36, ZFP36L1, ZFP36L2, ZFYVE21, ZG16B, ZKSCAN1, ZMAT5, ZMPSTE24, ZNF207, ZNF302, ZNF322, ZNF326, ZNF518A, ZNF552, ZNF562, ZNF593, ZNF626, ZNF655, ZNF706, ZRANB2
Column: 12935_2024_3465_MOESM5_ESM.xlsx-Sheet1-cancer_genes

Paper: PMC11344935 (part 1 of 4)
